Paper: PMC12234856
Source: Rummagene, which extracts columns of genes from supplementary tables. Genes are given as human symbols even where the study used another organism, and not in the table's order.

Column: 41598_2025_9549_MOESM2_ESM.docx-0-Gene
Genes (17): CCNB1, CCNE1, CCNE2, CDKN1A, GAPDH, IBSP, ID2, ID4, NANOG, NOTCH1, NOTCH3, PIEZO1, POU5F1, PPARG, RUNX2, SOX2, THY1
